Source: Rummagene, which extracts columns of genes from supplementary tables. Genes are given as human symbols even where the study used another organism, and not in the table's order.

Genes (1305): PKMYT1, TP53I11, ISG20, DENND6B, WDR12, MCM7, ATAD3B, CDH12, ADAMTS7, S100A4, PAQR8, ACKR3, VASN, TRPM8, LRRN3, TK1, GPATCH4, VGF, CCNE2, LMCD1, ENG, DHX37, TOMM34, TMEM117, CYP1A1, MAGI1, PRR22, NDC1, CDCA5, UGT2B11, EMP2, MT-ND6, LAD1, KLHL23, ZSCAN31, NWD1, SLFN5, COL17A1, NIPSNAP3B, PIGK, TNS2, PELI2, MPZL3, ACKR2, NXT1, ACSF2, PLXDC2, WIPI1, RTL9, PCMTD1, TBX15, KIF24, KLF13, EXO1, NEIL3, LHX2, NOM1, HGSNAT, DEPDC1, TMEM200A, FAM20A, TSPYL2, PRR5, HTR1E, AEN, LMBR1L, ENTR1, ATRX, KCNN4, KIAA1210, BMF, LHX9, INAVA, DNAAF9, SPINK5, PDCD1LG2, INHBA, FAM81A, PBLD, KCND1, CENPE, HPGD, SLC38A11, SLC40A1, CITED1, ADORA1, CA11, CLN5, TRIP13, ZBTB34, DUSP9, ANKRD49, TCOF1, GMPR2, SCN2A, PPEF1, SNTB1, LRP10, LRFN1, ZFPM2, CHAF1A, CCDC92, IL1B, ARHGAP22, MB, TMEM86A, FABP4, GLI3, GAS2L3, NOP16, TPX2, FOLH1, CACHD1, SLITRK6, MTHFR, CCDC152, ZPLD1, TAPBP, RRP15, LRATD1, LGALS3, MRPL15, ORAI3, KRT75, IL11, THOP1, PRKAA2, CMTM4, ECT2, ANKRA2, FOSB, LRP1, SYBU, DNAAF4, APIP, ADGRG6, XYLB, CADPS2, NUDT21, CRY2, SRPX2, CLCA2, MUC2, FRAT1, CCNG2, SEH1L, LRRTM4, DCK, RIMBP3B, PLD6, SYTL1, SCNN1A, APOBEC3C, SLC25A18, MAP7, TROAP, OPHN1, NKAIN1, S1PR1, FAM43A, SUPT16H, SMTN, LTV1, DNAJC12, MAPK8IP3, PXDN, FANCB, KRT6A, H2AX, DNAH11, FBN1, GSN, KRT20, NLRC5, CMSS1, DMBT1, TEP1, SRGAP3, PKHD1, TTC27, PCDH17, SHROOM2, PAPLN, MS4A7, EPB41L4B, HPRT1, SORD, C1orf116, SLC9A2, SH3PXD2A, RNF149, RFC3, KRT83, PRSS35, TMEM181, CCDC146, TOM1, SLC67A1, ACE, SLC2A10, IFRD2, RAB26, UCHL3, MRC2, VWA1, TBC1D8B, PUS7, NUP58, HAS3, VAV3, IFI44L, SYNM, IL31RA, KIF23, KCNB1, SERPINI1, AP1S2, ABHD4, OAS2, TENT5C, GSTK1, GRAMD2B, RAP2A, PGPEP1, DENND1B, ZNF467, FCRLB, CD274, PRKD1, AIG1, POLR1G, CCIN, PPM1J, RRM2, PCLAF, TMPO, PTPRR, GJA1, SUV39H1, PDZK1, FRAS1, SIRPB1, IL12A, PI3, ATOSA, HOXB9, AQP11, VTN, PBK, SH3GL1, KATNAL1, TLL1, RRS1, SCRIB, KRT4, ENTPD4, SPTLC1, ZNF491, LIMCH1, TACC3, CASP9, PPM1H, UNC79, H2BC15, ERBB4, NIFK, ARFGEF3, DEPTOR, EREG, FLVCR2, UNC5C, LDHD, NIPSNAP3A, KCNK13, RRP1, SOX7, JAM3, TIPIN, HBP1, BLM, ATP8B4, STAMBPL1, HS6ST2, BMP1, GPD2, KLHL28, ST6GAL1, RGL1, EIF3CL, PRR11, PIK3IP1, PRKN, MAP7D2, TSPAN1, NIP7, CLDN1, BUB1B, KIF4B, GLO1, MT-ND4, ZNF608, GBP2, CYP4F12, IL17RD, EXOSC2, HIC2, COL1A1, JAK3, PKN2, MAP3K8, CLDN11, TGFBR3, KIF11, MND1, GBX2, SLC16A7, CACFD1, ABCC4, WNK4, MEGF8, ATP9A, MYO7B, EEF2KMT, WDR62, BCAN, MOXD1, ESRRG, SLC1A1, SLC27A1, ZNF792, LAMC1, KDM5B, H2BC12, SPTLC3, MCM10, STX6, TNFRSF12A, RNASEH2B, BCL2A1, RAB36, FGFR4, NPAS3, APH1B, SMPD1, PKIB, PODNL1, KRT85, PNPT1, HKDC1, ZNF708, PTMA, MXD4, ERICH5, SPARC, SLC7A5, GNG2, GLDC, WDR4, DHODH, CDC7, H3C14, FAM120A, KRT37, KIF26A, HOXA1, CORO1B, OLFML3, PLCB3, RBP4, SOBP, SH2D1A, PDE4A, SLC16A13, ERCC6L, PTPRG, BORA, HLF, FAM174B, PLPP3, INPP4B, UTP4, HSPG2, HMGN2, E2F8, B4GALT6, NECTIN2, CP, THBD, GSKIP, MGP, SELENOP, ANLN, KLHL3, LOXL4, FGF5, MAP2K6, ARSD, MAP3K5, FGF12, NAALADL2, NR4A2, CFAP54, CHRM3, TOP2A, C10orf90, PKDCC, WHRN, TMEM8B, IL33R, CDK2AP2, LYZ, KRTAP4-9, AJM1, RPRD1A, H2AC18, GRM1, HMMR, EBNA1BP2, KLHL21, SELENOM, TMEM52, BAG3, CSGALNACT1, OR2L13, H3-3B, LPXN, ZNF185, KLHL5, CGNL1, ACSM3, LYRM9, ATAD5, HSPE1, CASP10, SERPINB4, TNFRSF14, PLIN4, CKAP2, IL7, IRF2BPL, LTO1, OSBPL10, YPEL3, NR4A3, ZNF117, MOV10, MCM3, SKP2, PCDHA8, AGR2, NUP35, OR51E2, ARHGEF3, FAT2, ITGB2, LY96, HID1, RCC1, TCF7L2, JPT2, C12orf76, GFPT1, CDK1, FARSB, TMEM158, WDR74, THRB, ABCB11, PTPN4, H2AC19, PODXL, SIDT2, CCBE1, SMAD1, CENPA, CEP78, CLEC2D, CEACAM1, GNA14, KLHL4, FUCA1, DTL, PYCR3, AHNAK2, TBX20, PALMD, FAM216A, ZNF326, IL33, BDKRB2, PTPRJ, GALNT7, HOXC10, APOD, SLC14A1, SLC27A3, ATOSB, RELL1, IL13RA2, NCOR2, H2BC17, FCSK, FMO4, TMED6, RHBDL2, RAD51, DACH1, SLC10A7, ACP3, RASL11A, SMAD6, ABCD2, CDH1, TANC1, TBC1D8, S100A6, NLGN4Y, SCAMP5, ABCA1, MCM2, SKIDA1, BDNF, NLE1, PLAC1, NDC80, PTPRC, CALB1, ENPP5, PTCH1, PIP4P2, BNIP3, NLRX1, SUSD1, ZNF429, RUVBL2, CLDN16, PM20D2, TMT1A, C1RL, MAK16, KIAA0513, MINDY3, KCNJ2, MAD2L1, NAV3, MACIR, ARHGAP19, FAM131B, IFIH1, TMEM217, LTBP3, ANXA10, DDX21, JPH3, SPRY4, STXBP5L, H2BC21, ARPC1B, AKR1C3, PLXNA3, AOX1, AKAP3, TMEM150A, ABTB1, AKR1B10, PASK, TTC3, H2AC6, XRCC2, LGI2, H2BC18, GBP1, PAQR5, C1orf94, NUDC, DISP3, HS3ST5, KIF4A, MX2, PELI1, LRP5, ZWINT, FLVCR1, PHOSPHO1, NAF1, CYP26B1, MANSC1, SMIM3, CCNB1, MAP3K9, TUBA1B, PAK4, ADCY7, PAG1, AKIRIN1, UBAC1, ERMP1, IL24, DKC1, FAM167B, ROR1, KIF15, SNCAIP, CACNG6, AWAT2, KCNJ14, SOX21, TLCD2, HTR2B, GTF2IRD2B, COXFA4L3, NIPAL1, ATP8A1, THNSL2, LPAR4, ZNF469, SIRT4, MVP, SPC25, CPT1C, LRP1B, LATS2, C1orf115, TMEM229B, TMTC1, SERPINB1, CDK4, CTNNBIP1, MAOA, S100A5, PLEKHB1, TIMP3, C1S, NEK2, IFT80, COL21A1, NIBAN1, NEDD9, MT-ND5, CLU, ZNF92, SLC22A23, UHRF1, SCNN1G, TFF2, SCARA5, SGPP1, SEMA6D, CCDC160, IKZF2, PSD4, KLHDC8B, POLR1E, SMAD4, CA5B, FCGBP, LEPROT, EFNA3, POLE2, PDK4, COL2A1, PKP1, PAICS, SH3GL3, DTX4, MMP1, CRISPLD1, JUP, KCNE4, SDR16C5, ANGPT4, HSD17B14, TOB1, PCDHAC2, MLYCD, ABCA4, ANGPTL4, MTHFD1L, ACHE, MYO3B, NAA15, ETV1, PGAM5, SLC35G1, FAM114A1, CCDC85A, ADGRF5, TMX4, FNDC8, TCP11L2, GNS, CXCL1, UNC13A, CPEB1, PLPPR2, AHRR, CAPS, ATP11C, CCT6B, CYP24A1, SCN9A, KRT81, BCL3, IFI6, CPA4, PROSER2, MYC, SEMA5A, B3GALT1, ENTPD7, RIPOR2, STEAP4, H3C6, CPA6, BICDL1, G0S2, MSMP, EGF, GMPR, COLQ, COL14A1, SPINT1, SLC16A6, KLHL24, EIF4EBP1, NRARP, SPACA6, TJP3, SNAPC1, LAMB2, MITF, LMBRD1, SH2D2A, IFITM10, EXOSC5, TMEM200B, SLC4A11, ERRFI1, GMFB, RRP7A, PLPPR5, HHIPL2, MR1, PRKCA, TIMM10, TAP2, H4C8, BEST3, TNIK, ARHGEF38, NCAM2, PIGZ, NCF2, RACGAP1, HOXA13, SEMA4G, NCAPH, UBE2S, VSTM5, PNRC1, SLC35D2, AK5, CHST11, UTS2B, MOSMO, EME1, DDX39A, SLF1, PRRG4, CLSTN3, DRAM1, CDH15, E2F1, COL9A1, CDK5R2, YPEL5, ST6GALNAC1, UHRF2, PLSCR4, MMP15, TSPAN31, C4orf46, AURKB, IGF2BP3, LZTS3, CDC50B, CTSO, C5, PRLR, DHRS3, WNT4, TWNK, ADGRF1, FABP5, DDN, BRME1, BTN3A3, SMIM14, CYP4V2, H3-5, PRKDC, RILPL2, GRAMD1B, TEX30, MMP28, PHLPP1, ADAM9, BTD, MYB, SCIN, OIP5, PHF21A, MAOB, NSF, CDC20, TAGLN3, BFSP1, EYS, PDE1C, RELL2, PTTG1, CORO2A, PCDHA12, SOD3, ARL6IP5, MAGED2, MAL2, C9orf152, GBA2, ATAD3C, DMRTA1, IRF9, GUCY1A1, PLA2G4C, SLC12A5, EPB41L3, RAD51AP1, WT1, EML6, PRRT3, ARID5B, RAB32, GMNN, PCED1A, RAB20, TINAGL1, SKA1, MSMO1, XK, TSPAN8, RNF133, SHCBP1, STAT2, CLSPN, B3GNT9, MBNL3, ORC1, PPP1R1B, MYPN, WDR76, TSC22D3, MX1, C1QL4, KRT6B, H2AC13, PLA2G6, MMP10, KCND2, RAB4B, JAKMIP2, KIF5B, KIAA0319L, GINS3, WWC1, RANBP1, HAUS7, ZG16B, EIF4E3, CHP1, LRAT, CAPRIN2, ADAMTS6, MCMBP, P2RY2, NCAPG2, GPRC5C, CD226, DCC, FCMR, LIPG, HOXA10, KRT34, UNG, FOXN3, KDELR1, AQP1, RFC2, GINS4, TEF, PUS1, PPM1K, ACOX2, ARMC9, TMEM139, RNASEL, CRELD1, TFPI2, LAMB3, CREBRF, SPRING1, MYCL, SHC2, NECAP1, CDC6, TCN1, AFF2, HDDC2, SEM1, ENTPD2, SLC19A2, SCNN1B, PRR4, UNC80, PLA1A, TENM4, BCS1L, MYO1D, DSC2, SLAMF9, SH3BGRL, H3C4, APOBEC3G, NEBL, RP1L1, METTL1, DSCC1, COL5A1, WDR43, GLDN, PLAT, LRRC8B, PLAU, LCTL, SPTSSB, IGFBP3, PRMT5, CLN8, SLPI, TAF4B, FHL2, TMEM156, IPO4, SLC2A12, ASXL3, PCBD1, PPAN, KRTAP3-1, H2BC5, REP15, RAB30, RRP9, SLC26A6, PTPN11, SLC9A9, SYNGR4, HNMT, AQP3, ST6GALNAC2, KDM6B, CCDC86, PDGFRL, PCDH18, EIF3C, BAZ2B, PDE5A, BRINP1, UBE2C, SKA3, STMN1, PTPRO, CXCL3, NPM3, TM7SF2, LXN, MCM4, FZD4, FOSL1, PBX1, SLC39A13, LFNG, GLYATL2, SSPN, ATP8B1, PPP2R2B, FOS, LPAR6, TP53INP1, MYBL1, ALDH6A1, STK38, KRTAP2-3, PLEKHA6, MTARC1, CYP39A1, TRIM2, ADRB1, PA2G4, FMO5, CEMIP2, LIN7A, STAT4, RPS6KA5, ENTPD6, IQGAP3, MARCHF2, SMIM13, PRR15, COL6A3, C1QTNF1, HNRNPAB, C7, ZNF225, CDCA7, DSC3, CDKL1, ANG, NUDT8, SLC25A19, RTL5, GRID2, H3C10, TMEM45B, PEX11A, TLR4, CNOT11, CDCA8, GSTA4, MYBBP1A, MLLT3, NOVA2, RALGPS2, ABCC3, ELF3, CLCN1, BHLHE41, IGFBP5, RASSF1, COL3A1, TTL, RHBDF1, BOP1, KRT86, NCAPG, C9orf78, SLC7A8, S100A9, OAS1, POLD4, ATXN1, SLC35E2B, TSPEAR, ZNF233, CCDC70, SERPINB2, UCK2, MKNK2, PSCA, LRRIQ1, MRRF, ZNF816, KLF11, GSTCD, ADRB2, HNRNPH3, SOX6, GPR37, SLC19A1, RRAGD, PUM3, RPL22L1, PACRGL, TRIM69, UNC13D, CHRNA1, LRRC15, ACAD8, PDSS1, C18orf32, SSBP2, CERS1, FAM222B, RNF43, ZC3H6, CENPM, RNASE4, PTP4A3, GRIK2, ITPR2, SDC2, LMNB2, SLC4A4, SHC4, MAGED4B, IQSEC2, MANBA, SLC29A1, LIPH, RCBTB1, MPP4, NCMAP, TSPAN13, ZNRD2, COL5A2, BST2, LSM2, BRCA1, FAM78A, ADAM8, RUNDC3A, CERKL, PFDN2, PTPRD, ZNF540, PLK1, MMP13, TFF3, RAB3IL1, CABLES1, UGT1A1, HOXC8, ITM2A, SLC25A45, TTC39A, PTK2B, LRRC56, SCG2, DCLK1, RFTN1, SELENBP1, PBXIP1, PEX5, COL4A5, TRMT61A, NACAD, MELK, IFRD1, IL1RAPL1, PAM, COL8A1, CDT1, DLX5, DHFR, SATB1, NXPH4, RNF148, RTN2, SAPCD2, CDCA3, ACTG2, IL6, CBLB, LYAR, A1CF, NPY1R, GRIA3, PLEKHG1, KLHDC9, ROS1, IGF1R, MAN2B1, GINS2, MUC5B, LMNB1, DUS3L, FERRY3, DNAH8, WNT10B, CBX6, RASSF5, CDH3, SORBS2, PLCH2, RNF150, DLGAP1, PLD1, BMP3, KLF3, RDM1, LGR5, ATP2A3, CREB3L1, ABCA7, BAMBI, ENTPD3, ITGA10, PARP9, NECAB1, PTGFRN, PGAP3, MTFP1, PCDH7, RRP12, FBXO2, MARCKSL1, GASK1B, LPAR1, OPN3, MACROD2, NECTIN3, H4C14, SPAG9, ICA1, SIX2, TYMS, FBXO43, FOXO4, CEP43, FRMD4A, ARHGAP11A, KCNJ15, DDB2, LANCL1, MNS1, SOCS2, SERPINE1, RP1, BMP4, FOXQ1, CXCL6, SYT1, WFDC3, RAB43, GOLGA8N, MFSD2A, GALNT1, CCNJL, AGT, TLR5, FZD8, ARMH4, RUVBL1, MTBP, ESM1, DNAH5, TGM2, ELOVL2, PYGB, SHC1, IL2RG, PTTG2, ALDH3B1, GATA2, MCAM, FGF1, SLC12A2, PDGFB, CALCOCO1, PLIN1, LRRC31, MTMR7, PPARA, SET, ANKRD46, DRAP1, FRY, TMEM63C, PDGFA, SPTBN4, BIRC5, H1-2, PHACTR3, MCM5, SPATA6, SYT11, PIK3C2B, NLRP3, ANXA2R, SMAD9, PPL, VEGFC, RFLNB, MRTO4, TMEM97, KCNK10, E2F2, TNXB, BRIX1, NUFIP1, IMPG2, BDKRB1, STRADB, RNF144B, MIDN, CCPG1, CASTOR1, MAP7D3, CSRNP3, ABCG1, ID1, GMDS, ELK3, CDC45, NLRP11, CD22, ACD
Column: crc-22-0170-s07.xlsx-Differentially_Expressed_Genes-SYMBOL
Caption: Pennsylvania (Philadelphia, PA). Derived data supporting the findings of this study are available in **Supplementary Table S1**  Differentially expressed genes in PKCalpha silenced PC3 cells  Click here for additional data file

Paper: PMC9933888
